Paper: PMC5788654
Source: Rummagene, which extracts columns of genes from supplementary tables. Genes are given as human symbols even where the study used another organism, and not in the table's order.

Column: oncotarget-09-2475.nxml--Gene_name; oncotarget-09-2475.nxml--Gene
Caption: were designed according to the gene sequence information of GenBank and listed in Table **5**  Sequences of primers and probes for quantitative real-time PCRSTAT1STAT2EIF2AK2TGM2DDX58PARP9SASH1RBL2USP18CCND1S100A9S100A8ANXA1PGR
Genes (14): ANXA1 CCND1 EIF2AK2 PARP9 PGR RBL2 RIGI S100A8 S100A9 SASH1 STAT1 STAT2 TGM2 USP18
